Paper: PMC2675843
Source: Rummagene, which extracts columns of genes from supplementary tables. Genes are given as human symbols even where the study used another organism, and not in the table's order.

Column: cin-03-65.nxml--Symbol
Caption: We further classified 64 markers into three groups (**Table 6**)  Disease related 64 markers not identified by Lenburg et alNCOR2ABL2CD81TUBBSART3HELAD1CHGBJAZF1PRKCDBPTFAP2A
Genes (118): CA9, SAMHD1, SLC38A1, PLXND1, ABL2, GM2A, LCP2, ITPR2, SYNGR2, SCN3A, SPP1, INHBB, ACP3, P4HB, NPHS2, HLA-DMB, EHF, STC2, JAZF1, GCDH, TUBB, TAP2, CLIC5, AXL, SLC1A4, COXFA4L2, SLC4A1, PTH1R, BDH2, EFTUD2, SQOR, ALDOA, RCAN1, MT1G, CYP2B6, MT1F, CSH2, IFI16, ATP6V1B1, TNIP1, GABARAPL1, WASF2, SFRP1, KCTD1, EGLN3, HLA-DMA, DACH1, EHD2, ATP5MJ, SYT6, SLC12A3, CD200, TFAP2B, TFAP2A, PNKD, FYB1, VDR, CROT, ADH6, APOC1, ARHGEF10, DYNLT3, DEPP1, RPS5, NOL3, ITGB2, ATP6V1G3, ALDOB, NPHS1, CAVIN1, MAP3K20, FGF9, ERBB4, COXFA4, CHGB, PSMB9, RAB4A, NAV2, C1QB, UMOD, NCOR2, SLC22A6, MBOAT2, LSM3, SLC15A4, SLC15A3, ADORA3, GCSH, PRDX4, RASD1, CAVIN3, ZNF395, PDK1, RHCG, SPAG4, POLDIP2, SCNN1B, SP100, COLEC11, DUSP9, SART3, MARCHF1, CDKN1C, GCH1, C1QC, CD81, C1QA, CLEC4A, BDH1, VKORC1, ATP6V0A4, HLA-DPA1, PAPPA, YEATS2, DNAJC12, HIGD1A, SLC25A5, PTPRO

Column: cin-03-65.nxml--Gene
Caption: We further classified 64 markers into three groups (**Table 6**)  Disease related 64 markers not identified by Lenburg et alNCOR2ABL2CD81TUBBSART3HELAD1CHGBJAZF1PRKCDBPTFAP2A
Genes (17): ALDOB, C1QA, CD81, POLDIP2, EHD2, TFAP2B, ERBB4, PIGR, DYNLT3, COXFA4, DACH1, HIGD1A, SLC38A1, GABARAPL1, NPHS1, ZNF697, HLA-DPA1

Column: cin-03-65.nxml--Down-regulated_genes
Caption: We further classified 64 markers into three groups (**Table 6**)  Disease related 64 markers not identified by Lenburg et alNCOR2ABL2CD81TUBBSART3HELAD1CHGBJAZF1PRKCDBPTFAP2A
Genes (52): NPHS2, SCNN1B, ERBB4, CDKN1C, EHF, ATP6V0A4, LSM3, ACP3, NPHS1, ALDOB, GABARAPL1, GCDH, FGF9, RHCG, ATP6V1G3, DACH1, COLEC11, TFAP2B, BDH1, SLC4A1, SCN3A, CHGB, DNAJC12, DUSP9, PTH1R, GCH1, MT1F, UMOD, CROT, VDR, ITPR2, SPP1, SLC12A3, MT1G, GCSH, RASD1, PAPPA, KCTD1, SFRP1, CYP2B6, COXFA4, ATP6V1B1, CLIC5, SLC22A6, NAV2, HIGD1A, RCAN1, PTPRO, ADH6, BDH2, TFAP2A, SLC25A5

Column: cin-03-65.nxml--Genes_related_to_cancers_other_than_RCC
Caption: We further classified 64 markers into three groups (**Table 6**)  Disease related 64 markers not identified by Lenburg et alNCOR2ABL2CD81TUBBSART3HELAD1CHGBJAZF1PRKCDBPTFAP2A
Genes (10): TUBB, JAZF1, CAVIN3, NCOR2, CD81, CHGB, NAV2, SART3, ABL2, TFAP2A
